Gene lists read by software from the paper's tables and supplementary files (Rummagene). Names were converted to human gene symbols, whatever the organism studied; row order is not kept.

Genes (16): DOK7 SNX17 CWC27 AHR MYL3 GATM ICA1L CPS1 NR3C2 CUBN L3MBTL3 TCF4 NUMA1 FUT1 ARL15 SHROOM3
Column: btae580_supplementary_data.pdf-4-Mapped_gene

Paper: PMC11639161
